Paper: PMC8476266
Gene lists read by software from the paper's tables and supplementary files (Rummagene). Names were converted to human gene symbols, whatever the organism studied; row order is not kept.

Column: CMMM2021-5169052.nxml--Symbol
Caption: six genes of CDC20, NCF2, SMARCAD1, RTN4, ETFDH, and SON selected by all methods. **Table 6**  Regression coefficients of six common genes selected by all methods correlated with bladder cancer patients' subdistribution hazardsCDC20NCF2SMARCAD1RTN4ETFDHSON
Genes (37): ACAA1, AEBP1, ALOX5, AP5M1, BIRC5, BIRC6, CAT, CCND1, CCNG1, CDC20, CDC25B, CLEC2B, COL1A2, DCTD, ERBIN, ETFDH, FBXW2, IGF1R, LAMB3, LRRFIP1, MAP2K5, MCM7, NCF2, NFKB1, PIF1, PLCD1, PLEK, POLD4, PRXL2A, PTGR1, RTN4, SERPINA3, SHOC2, SLC5A3, SMARCAD1, SON, TBL1XR1

Column: CMMM2021-5169052.nxml--Gene_symbol
Genes (6): CDC20, ETFDH, NCF2, RTN4, SMARCAD1, SON
